Source: Rummagene, which extracts columns of genes from supplementary tables. Genes are given as human symbols even where the study used another organism, and not in the table's order.

Genes (10): ABL1, ACTB, B2M, CDC73, GAPDH, HMBS, RACK1, RPL32, TBP, TUBB
Column: 1471-2199-6-4.nxml--Gene_symbol
Caption: and monitor DNA contamination: (1) RNase-free DNase I treatment on all the RNA samples; (**2**)  Primers for Real-Time PCRABL1ACTBB2MGAPDGNB2L1HRPT1PBGDRPL32TBPTUBB

Paper: PMC551605
